Paper: PMC10294479
Gene lists read by software from the paper's tables and supplementary files (Rummagene). Names were converted to human gene symbols, whatever the organism studied; row order is not kept.

Column: 12864_2023_Article_9367.pdf-3-id
Genes (13): ATG4B ATIC BIRC5 CLN3 EIF2S1 FKBP1A GNAI3 HIF1A NPC1 PRKCD RAB1A RHEB SH3GLB1
